Paper: PMC5148059
Gene lists read by software from the paper's tables and supplementary files (Rummagene). Names were converted to human gene symbols, whatever the organism studied; row order is not kept.

Column: bcj201695x3.docx-0-Cyto-_or_chemokine_symbol
Caption: Click here for additional data file
Genes (14): CCL5, CD27, CD40, CD40LG, CD70, CSF3, EGF, IL10, IL17A, IL5, IL6, IL6R, TNFSF11, VEGFA
